Paper: PMC6483142
Source: Rummagene, which extracts columns of genes from supplementary tables. Genes are given as human symbols even where the study used another organism, and not in the table's order.

Column: 12885_2019_5315_MOESM2_ESM.docx-0-Top_10_correlated_miRNAs
Caption: involved in AML prognosis via the regulation of various biological process, including RNA binding (miR-181a-**2**)  Table S2. Title of data: Top ten coding genes correlated with each selected miRNAs. Description of data: This table listed top 10 coding genes associated with the 3 selected miRNAs. This correlation was analyzed by Pearson correlation and the expression level of top 10 coding genes was associated with 3 miRNAs with the highest Pearson correlation coefficient. (DOCX 16 kb)
Genes (14): S100A6, CEP41, SMCO4, CLCN5, KHDRBS1, TMEM263, PM20D2, USP13, TMT1B, MEX3C, ZNF124, STMN1, KIF1C, FCF1

Column: 12885_2019_5315_MOESM2_ESM.docx-0-Top_10_correlated_miRNAs_1
Genes (15): RNASEH2B, TFEB, PAIP1, PEA15, PSTPIP1, CHMP4B, GNG7, ZNF124, ZFTA, ARPP21, ZNF608, CCND2, MTPAP, NUFIP1, HNMT
